Paper: PMC10149362
Source: Rummagene, which extracts columns of genes from supplementary tables. Genes are given as human symbols even where the study used another organism, and not in the table's order.

Column: mmc2.docx-1-Name
Caption: Multimedia component 2
Genes (9): REG4, MOGAT2, DGAT2, CD36, MTTP, STK11, PLIN3, GAPDH, SLC27A4
